Paper: PMC12377102
Gene lists read by software from the paper's tables and supplementary files (Rummagene). Names were converted to human gene symbols, whatever the organism studied; row order is not kept.

Column: IPHB_A_2544930_SM5176.docx-0-Gene_name
Genes (33): A2M, ACTN4, ANXA7, ATP5F1A, ATP5ME, CFL1, CSTB, EIF4A1, EZR, GAPDH, HMGCS2, HNRNPA3, HSP90B1, HSPA1B, IDH1, KRT1, KRT14, KRT5, LDHA, MDH1, PAICS, PGD, PGK1, PPP2R1A, RPL11, RPL13A, RPL7A, RPS16, RPS19, RPS4X, S100A11, UQCRC1, YWHAZ
